Paper: PMC12048643 (part 9 of 15)
Gene lists read by software from the paper's tables and supplementary files (Rummagene). Names were converted to human gene symbols, whatever the organism studied; row order is not kept.

Column: 44318_2025_409_MOESM3_ESM.xlsx-regulonTargets-HOXB7
Genes (16): ARHGEF37 ASIC4 CDX1 CHRNA7 FOXF1 FRMD8 FZD10 GUCY2C HOXB4 HOXB5 HOXB6 HOXB7 NLGN3 PRAC1 SKAP1 SLC8A3

Column: 44318_2025_409_MOESM3_ESM.xlsx-regulonTargets-HOXB8
Genes (98): ACVRL1 ADAMTS13 ADAMTS18 ADGRA2 AFAP1L2 ALCAM AMPD3 ANGPTL6 ANO1 ARMCX1 ATF3 BAMBI BHLHE40 CACNG8 CALD1 CDX2 CHN1 CITED2 COL6A3 CRTAC1 CSMD1 CTNND2 DDR2 DOK4 EPB41L5 EPHA7 EVX1 FBN1 FGF19 FGF3 FGFR2 FOSL2 FOXF1 FURIN GADD45G GATA2 HAND1 HAPLN1 HOXA5 HOXB2 HOXB3 HOXB5 HOXB6 HOXB7 HOXB8 HOXB9 HOXC4 HOXC6 IGFBP4 IL1RAPL1 JADE1 KCND2 KLF13 LHX8 LOX LRFN5 LRRC32 MAST4 MSX1 NDNF NPY1R NTM NTRK1 OAF PAG1 PAX2 PAX8 PENK PID1 PITX1 PITX2 PLAGL1 PLPPR5 PRDM6 RGS13 SATB2 SCUBE3 SERPINE1 SHOX2 SMARCA2 SP9 SPON1 SRC ST6GALNAC3 TBX3 TCF21 TMEM200B TMEM255B TNFSF9 TNXB TRPV2 TSHZ1 TSHZ3 TSPAN5 UBA7 WBP1L WNT11 WNT16

Column: 44318_2025_409_MOESM3_ESM.xlsx-regulonTargets-HOXB9
Genes (151): ABCG2 ACE ADAMTSL2 AFF3 ALX4 AMH ANO1 ARL9 ATP8B4 ATRNL1 BAG2 BAMBI BDNF BEND6 C4orf36 CAMK4 CCDC88B CCNJL CD52 CDX1 CDX2 CDX4 CFAP46 CHRM3 CNBD1 CNFN CNIH3 CRH CSRNP3 CTSK CYB561 CYB5A CYP11A1 CYP26B1 DIRAS2 DLK2 DLX5 DNAI3 DOK4 DUSP2 EGLN3 ERO1B EVX1 FABP5 FEZ1 FGF19 FGF2 FGF9 FOXF1 FURIN FZD10 GADD45G GAREM2 GATA2 GATA3 GFOD2 GPR149 GPR83 GPRC5A GPRC5B HEY2 HOPX HOXA1 HOXA10 HOXA11 HOXA13 HOXA4 HOXA5 HOXA7 HOXA9 HOXB13 HOXB6 HOXB8 HOXB9 HOXC10 HOXC4 HOXC6 HOXC9 HOXD10 HOXD11 HOXD13 HOXD4 HOXD9 HPCAL4 HSPB6 HTR1F ISL1 ISM1 ITGA11 ITPR1 KCNS3 LBX2 LPAR1 LRFN5 LY6G6D LYPD6B LYSMD2 MAOA MCOLN3 NAV2 NKD2 NLGN4X NPB OAF OPHN1 ORAI2 OSR2 PAX2 PCDH11X PCDHGA2 PCDHGA7 PDZD2 PID1 PITX1 PLPPR5 PMP22 PRRX1 PTGER2 RANBP10 RASGRF2 RBFOX1 RFX2 RGS5 RHOB SH3RF3 SHOX2 SLC14A1 SLC25A51 SNPH SP6 SPON1 SST STXBP5L SYNM SYTL3 TBX4 TEC TMEM154 TMEM74B TNFAIP2 TNFSF9 TPD52L1 TRPV2 TSHZ3 URAD UST VAV1 WNT3A WNT5B ZNF234 ZNF385D

Column: 44318_2025_409_MOESM3_ESM.xlsx-regulonTargets-HOXC10
Genes (50): ABCG2 ADGRG1 ADGRG5 ALX4 ARID4A BBS12 CDC42EP5 CDH1 CLEC1B CYSLTR2 DIO3 DTNA DUSP2 EFNA3 ENTPD3 ERMAP FAT4 FGF9 HOXA10 HOXA5 HOXA9 HOXB9 HOXC10 HOXC6 HOXC8 HOXC9 IFI6 IL17D KCNN2 LRP1B LRRC4C LRRC8B MAFB MAMDC2 MAOA MGAT3 MYLK4 NDNF NT5C1A NXPH3 P2RX6 PSEN2 RGS5 SEMA3D SLC2A13 SST TAC3 VWA2 ZFP2 ZNF713

Column: 44318_2025_409_MOESM3_ESM.xlsx-regulonTargets-HOXC4
Genes (41): ACE AKAP4 AMBN ANKRD13B CDX2 CDX4 CHRNA7 CNR1 CNTNAP4 DIO2 EDN3 FGF9 GFRA3 GRPR HOXA10 HOXA5 HOXA7 HOXA9 HOXB9 HOXC10 HOXC4 HOXC6 HOXC8 HOXC9 LMO3 LRP1B MAGIX MMD NR4A3 NTRK2 PHOX2A PTHLH RBFOX1 RCOR3 SH2B2 SOX6 SP6 SST TMEM229A ZFHX4 ZNF648

Column: 44318_2025_409_MOESM3_ESM.xlsx-regulonTargets-HOXC6
Genes (77): AKAP4 ALOX5 AMBN CD248 CD44 CDX4 CHN1 CIMAP1C COL1A1 COL1A2 COL3A1 CPED1 CRH CRISPLD2 CYSLTR2 DCN DIO2 EDNRB EPHA6 EPHA7 ERICH3 EVX2 FAM107B FJX1 GPRC5A GULP1 HOXA10 HOXA4 HOXA5 HOXA6 HOXA7 HOXB9 HOXC4 HOXC6 HOXC8 HOXC9 HTR1E HTR1F LAMB1 LMO3 LUM LY6G6D MCTP2 MORC4 MS4A15 NHERF1 NID2 NR4A3 NTM NTRK3 OSR2 PAMR1 PARM1 PCDHGA7 PHOX2A PITX1 PITX2 PLB1 POF1B POSTN PRDM6 PTCH2 RGS16 RSPO2 SERPINA3 SLC16A3 SLC4A4 SLIT2 SOWAHA SP6 SPON1 TGFBR3 TKTL1 TMEM119 TMEM229A TSHZ1 ZFHX4

Column: 44318_2025_409_MOESM3_ESM.xlsx-regulonTargets-HOXC8
Genes (21): BNC2 BRMS1L CDH7 CNTN4 DCN EDN3 HOXA10 HOXA9 HOXB3 HOXB9 HOXC4 HOXC6 HOXC8 NDNF PCLO PDGFA PDGFC PENK PLA2G12B PRRX1 TMEM200A

Column: 44318_2025_409_MOESM3_ESM.xlsx-regulonTargets-HOXD10
Genes (39): AAMDC ADAMTS1 ALCAM ALDH1A2 ANO4 ATF3 CACNG7 CHSY3 CLIP2 CSRNP1 CXADR CYP2U1 GFRA3 GLRX HOXA1 HOXA10 HOXD10 HOXD12 HOXD13 HOXD9 HS3ST4 HTR7 KCND3 NBPF11 OAF PITX1 PRAC1 RAB27A RNF175 RORA RSPO2 SLC22A3 SOX13 SOX9 TBX4 UACA ZDHHC1 ZEB2 ZNF516

Column: 44318_2025_409_MOESM3_ESM.xlsx-regulonTargets-HOXD11
Genes (61): ACKR3 ADAMTS1 AMH ANO4 ART5 C2CD2L CCNJL CDK2AP2 CDX4 CHST6 CYB5A CYP26B1 DCLRE1B DORIP1 DYRK4 EBF2 ERO1B FBLL1 FGF9 FURIN FZD10 GADD45G GRIN2D HOXA1 HOXA10 HOXA11 HOXA13 HOXA5 HOXA9 HOXB9 HOXD11 HOXD9 ISM1 ITGA11 KANK1 MPP3 NKD2 NPFFR2 NRG1 NUMBL ORAI2 PDZD2 PITX1 PITX2 PLA2G4A PLPPR5 PMP22 RFX2 S1PR5 SHROOM1 ST6GALNAC3 SYNM SYT1 TBX4 TES TPPP UST WNT5B ZDHHC14 ZNF530 ZNF674

Column: 44318_2025_409_MOESM3_ESM.xlsx-regulonTargets-HOXD12
Genes (27): AAMDC ALDH1A2 ALX4 CYB5A FOXD1 GLRX HGF HOXA10 HOXA9 HOXD10 HOXD12 HOXD9 NBPF11 NEFM OAF PID1 PITX1 PMP22 RAB27A SOX13 SOX9 TBX4 TMEM100 UACA ZDHHC1 ZEB2 ZNF688

Column: 44318_2025_409_MOESM3_ESM.xlsx-regulonTargets-HOXD13
Genes (51): ABTB3 ACE ADAMTS18 ANO4 APBB1IP ASCL2 ATP2A1 BTK C6orf141 CDH18 CDX4 CLSTN2 CYP2U1 DLK2 DNAI3 DNAJC27 DUSP2 GFOD2 HGF HOXA10 HOXA11 HOXA13 HOXD10 HOXD13 HOXD4 IL20RB LNP1 MAP2 MARK1 MMP25 MMP28 NEDD9 NRG3 NRXN3 NTM OAF OR2AG2 PDE5A PPIP5K1 PRSS27 RNASEL SERP2 SHROOM1 SLITRK5 SYNM TBR1 TBX4 VWCE ZFP3 ZFP37 ZNF583

Column: 44318_2025_409_MOESM3_ESM.xlsx-regulonTargets-HOXD4
Genes (22): ABTB3 ALX3 BACH2 C8orf48 DGKA DLK2 DPYSL4 GFOD2 GRIN2A H4C9 HOXA10 HOXA4 HOXA6 HOXA7 HOXA9 HOXB9 HOXD13 HOXD4 HS6ST2 PPIP5K1 PRRX1 SLC14A1

Column: 44318_2025_409_MOESM3_ESM.xlsx-regulonTargets-HOXD9
Genes (50): AAMDC ADAMTS1 ALDH1A2 ALX4 ART5 CALHM2 CCNJL CDX4 CORO1A CXADR CYB5A CYP26B1 DGKD FAM149A FOXD1 FURIN GADD45G HGF HOXA10 HOXA5 HOXA9 HOXB9 HOXD10 HOXD11 HOXD12 HOXD9 HTR7 ISM1 ITGA11 KANK1 LRRK1 MTCP1 OAF ORAI2 PDZD2 PID1 PITX1 PLPPR5 PMP22 RGS1 SOX9 SUSD1 SYNM TBX4 TPRN UACA WNT5B ZEB2 ZNF674 ZNF688

Column: 44318_2025_409_MOESM3_ESM.xlsx-regulonTargets-HSF2
Genes (34): ADGRE5 ALDH1A1 BCL2 C1QTNF4 CAND2 CARD10 CDH6 CFAP95 CSF1R DNAJB9 DOK5 EFR3B GRAP2 HES6 HSF2 LETM2 MYL3 NDST2 NTN4 OSR1 PAQR9 PLD4 PLPPR1 RORA SAMD14 SEL1L3 SHANK3 SLC16A9 STARD8 TBC1D30 TMEM171 TSEN2 ZBTB7B ZNF461

Column: 44318_2025_409_MOESM3_ESM.xlsx-regulonTargets-IKZF1
Genes (80): ACSL6 ALOX15B ANGPTL2 ANO4 ANXA11 ARAP2 ARHGAP23 ASIC3 BCAR3 BMP4 C11orf52 CACNA2D2 CCDC175 CCND3 CDC42EP3 CDON CREB3L2 CSRP1 EEIG1 EMP2 ENDOD1 EPM2A FHL3 GALNT6 GCK GSC IKZF1 IL2RB JDP2 KCNK3 KDR KLF13 LEF1 LIMD1 LRRC32 MATN2 MDGA1 MRI1 MTERF1 MYH9 MYL4 MYLIP NHERF1 NRCAM PAK6 PAQR8 PERP PHF21B PLA2G3 PLAC1 PSD2 PSTPIP2 PXYLP1 RAB37 RAP1GAP RGS5 S100A10 SAMD4A SGK1 SLC22A23 SNPH SRGAP3 STON2 SVEP1 TDRD7 TEAD1 THY1 TMEM185A TMOD2 TNC TNFAIP3 TNFRSF1B TRPV2 WIPF1 WNT3 WWTR1 ZFHX2 ZFTRAF1 ZNF821 ZSCAN5A

Column: 44318_2025_409_MOESM3_ESM.xlsx-regulonTargets-IKZF2
Genes (24): ANKRD35 CCDC177 EVA1A FAM107A FAM135B HNMT IKZF2 KAZALD1 MATCAP2 MEGF9 NEDD9 NFE2 PCP4L1 PLCG2 POU2AF1 SCGN SCIN SEC14L2 SLC16A14 SLC4A10 TLX1 WNT1 XKR7 ZBBX

Column: 44318_2025_409_MOESM3_ESM.xlsx-regulonTargets-IRF1
Genes (162): ABR ACAN ACP3 ACTG2 ADAM33 AFAP1L2 AFF3 AGMO ALDH2 ALX3 ANK1 APOL2 APOL6 ARMC2 ATP1A2 ATP6V0D2 BANK1 BFSP1 BIK BIN1 BLVRA BNC2 C4orf36 CA3 CAPN9 CCBE1 CCKAR CD4 CD7 CD74 CDH10 CDON CFAP251 CHRNA7 CLIC6 CLVS2 CLXN CSF1 CSPG4 CYP3A7 CYP4V2 DACH2 DDX60 DEPTOR DPH1 DSCAML1 DSG3 DTX1 DTX3L ELN ENOX1 EPHB1 ERAP1 FAM43A FGFR2 FGGY FLT3LG FOSL2 FUT8 GALNT9 GCK GPER1 GPR155 HOXB3 HSPB6 IFIT2 IFITM3 IL15 IL23R IP6K3 IRF1 ISG15 KCNAB3 KCNG2 KCNK3 KCNMB1 KCNN1 KREMEN2 KRT19 KRT76 KRT9 LEF1 LINGO1 LRRC15 LRRC9 LRRIQ3 MAFB MAL MATN2 MC1R MEGF10 METAP1D MMP10 MMP2 MPPED2 MRGPRF MYOZ1 NDNF NDRG1 NMI NRK OAS3 OGN ORAI3 OSCP1 PARP12 PARP14 PCDHGC5 PDE4A PHLDA2 PIEZO1 PLEKHG5 PMFBP1 PRRT4 PRRX1 PRSS27 PSD PSMB8 PTGR2 PTPRB PTPRZ1 RAB26 RHOH RNF43 RPH3AL RRH RSPO4 S100A1 SCN3A SEMA4B SEMA7A SLA SLC4A5 SLC6A3 SLC7A8 SMARCA2 SP110 SP140L SP6 SPEF2 SPSB4 TANC1 TAP1 TAP2 TAPBP TENM4 THBS2 TINAGL1 TMEM132C TMEM185A TNC TNFSF15 TNNT1 TRIM34 TTYH2 VASN VSTM2B WFIKKN2 WLS ZFP2 ZNF474 ZXDB

Column: 44318_2025_409_MOESM3_ESM.xlsx-regulonTargets-IRF3
Genes (6): BSN FBLIM1 HTR3A NXPH4 PRKCG RBFOX3

Column: 44318_2025_409_MOESM3_ESM.xlsx-regulonTargets-IRF9
Genes (19): ABLIM2 ARHGAP20 CDH13 CIPC COLEC10 DPEP2 HDX IRF1 IRF9 KCNMB1 LHX8 LPAR6 NECAB2 NGFR PLXDC2 RNF148 RORA SGK1 SP140L

Column: 44318_2025_409_MOESM3_ESM.xlsx-regulonTargets-JDP2
Genes (160): ABCA4 ACAN ADAM12 ADAM33 ADAMTS2 AFAP1L2 AHNAK AK8 AKAP12 AMOTL2 ANGPTL2 ANXA1 ANXA11 ANXA2 ARHGAP29 ARHGAP32 ATP6V0D2 BACE1 BAIAP2L1 BIK BMP4 BNC2 C1orf21 CAPN2 CASP7 CCBE1 CDC42EP3 CDK6 CEMIP CEP85L CITED2 CLU COBLL1 COL13A1 COL5A1 COL6A3 CSF1 CSMD1 CTIF CTNND2 CYSLTR1 DAB2 DEGS2 DTX4 EDN3 EEIG1 EHD2 EIF4E3 ENOX1 EPYC ERAP1 FAM114A1 FBN1 FGFR2 FMN1 FOSL2 GLI3 GULP1 HAND1 HMOX1 HOXB3 IGDCC3 IL11 IL1RAP IRF1 IRS1 ITGA8 ITM2A JDP2 KCNIP1 KCNJ13 KLF6 KRT19 KRT8 LATS2 LEF1 LHX8 LRP1 LRRC37A3 LUM MAPK14 MED13L MEGF10 METTL24 MID1 MMP2 MMP28 MRC2 MSX1 MTMR11 MXD4 MYADM MYH9 NDRG1 NHERF1 NXPH2 OPCML OR6N1 OTUD1 PALM PAQR8 PARD6B PCDH17 PCDHGC3 PDGFRB PELI2 PERP PHACTR2 PNPLA6 PPP1R3E PRR35 PRR5 PYGO1 QPRT RAB37 RBFOX3 RIN2 S100A10 SACK1B SAMD4A SBSPON SEMA6D SETD7 SH3BP5 SLC7A8 SMIM5 SNAI2 SP110 SPARC SPATA12 SPECC1 SPSB4 SSH1 STX11 SVEP1 SYT1 TBL1X TCEAL9 TEAD1 TLR2 TMEM119 TMEM185A TMEM255A TMEM63B TMEM88 TNFAIP8 TNIP3 TNPO1 TP53INP1 TSPAN4 TSPAN5 UBE2E3 VASN VWA5A WLS WTIP ZNF106 ZNF474 ZNF697 ZNF804A

Column: 44318_2025_409_MOESM3_ESM.xlsx-regulonTargets-JDP2_1
Genes (24): ABTB3 ACSL6 AGBL4 CASKIN1 CPN2 DYNLT4 EBF1 GIMAP2 HNF4A INSM1 LYSMD2 NECAB2 NTN4 PSD2 RAI2 RGS7BP RNF182 SAMSN1 SCUBE3 SLC14A1 STMN4 TEC THBS2 TNFRSF10C

Column: 44318_2025_409_MOESM3_ESM.xlsx-regulonTargets-JUN
Genes (450): ABAT ABCA8 ABHD16A ACKR3 ACSL6 ACSM3 ADAMTS1 ADAMTS14 ADAMTS15 ADAMTSL3 ADGRG1 ADM AKAP6 AMHR2 AMOTL2 ANK2 ANXA4 APLN APOLD1 AQP3 AQP4 ARAP2 AREG ARG2 ARHGAP10 ARHGAP20 ARHGAP22 ARHGAP23 ARID5A ARID5B ARRDC4 ARSI ASPHD1 ATF3 ATOH1 ATP8B1 ATRNL1 AXL BEX2 BHLHE40 BHLHE41 BMP1 BNC1 BTG2 C11orf96 C19orf18 C1QL2 C1QL4 C3orf70 C6orf141 CACNA1H CACNB3 CALB2 CAMK2B CAMKK1 CAPN3 CARTPT CAV2 CCDC3 CCDC80 CCND2 CD44 CD68 CD83 CD9 CDC42EP3 CDH6 CDKN1A CEBPB CFAP20DC CFAP43 CFI CHAC1 CHI3L1 CHRDL2 CISH CITED2 CLCF1 CLCN2 CLDN11 CLMN CNN1 CNTN1 COL16A1 COL1A1 COL1A2 COL6A1 COL6A2 COL8A1 CPNE7 CREB5 CRTC3 CRX CSDC2 CSGALNACT1 CSPG5 CSRNP1 CTSS CXCL1 CXCL14 DAAM2 DCC DDIT3 DENND1B DENND4A DES DMRT3 DNASE1L3 DPEP1 DSEL DUOXA2 DUSP1 DUSP3 DUSP8 EGFL6 EGFL7 EGR1 EGR2 ELF3 EMID1 EMP3 ENTREP1 ETV1 EXT1 EYA4 EZR F3 FAM13C FAM43A FBN1 FBXO25 FFAR2 FGF14 FGF16 FGGY FHOD3 FILIP1L FIZ1 FJX1 FLNB FLRT1 FLRT2 FNDC4 FOS FOSB FRMD4B FSTL3 FXYD1 FZD1 FZD5 GABBR2 GABRE GADD45A GADD45B GADD45G GAS1 GATA1 GBX1 GEM GJC2 GLIPR1 GNG12 GNG2 GPD2 GPR137B GPR158 GPR37 GPRIN3 GRIA2 GRIA4 GRIK3 GYPA HAS1 HBEGF HGF HOXB4 HSPB8 HTR2B IER2 IFIT2 IGFBP5 IL11 IL18R1 IL1R1 IL1RAPL2 IL24 IL4I1 INHBA IRF2BPL ITGA8 ITGB7 ITGB8 ITPKA ITPR1 JUN JUNB JUND KCNA4 KCNJ1 KCNJ3 KCNK6 KCNMA1 KCTD12 KEL KIF19 KLF2 KLF4 KLF6 KLF7 KLHDC8A KNDC1 KRT9 KRTAP5-6 L1CAM LAMA4 LBHD1 LDB3 LEF1 LHX2 LIPE LITAF LMCD1 LMNA LMO4 LMOD2 LMTK1 LOXL3 LRCH4 LRRC32 LRRC4C LRRN4 LURAP1L LYPD1 MAFF MAP3K1 MAP3K14 MAP3K8 MAPRE2 MAPRE3 MATN2 MBNL1 MCOLN2 MELTF MEST MFNG MGST3 MICAL2 MICU3 MLN MMP17 MOXD1 MROH7 MTUS2 MXD1 MYH7 MYLIP MYO16 MYOZ2 MYRF NABP1 NBPF20 NCCRP1 NCF2 NDRG4 NELL1 NFIB NFKBIZ NOTUM NPAP1 NPPA NPY1R NR2F1 NR2F2 NR4A1 NR4A2 NRN1 NRP1 NUAK2 NWD2 OPTN OR51T1 OSBPL7 OTOL1 OTUD1 PADI2 PAG1 PAPPA PARD6B PCDH18 PDE10A PDE4D PDLIM3 PHYHIP PKDCC PLA2G12A PLAC1 PLAU PLCB4 PLCE1 PLPP3 PLXNA4 PNOC POPDC2 POU3F1 PPFIA2 PPP1R15A PPP1R1C PRKCA PRND PRR5L PRR9 PRRT4 PTGIR PTHLH PTPN21 PTPRE PTPRH PTX3 PXDC1 PXK RAB11FIP1 RAB23 RAB33A RAB6B RAD21L1 RALYL RASAL1 RASD2 RASSF5 RBP2 RCAN1 RCAN2 RELN RET RGS3 RHOB RND1 ROBO2 RSPO1 RSPO4 RXRG SAMD3 SAMSN1 SBSPON SCG2 SCN3A SCN3B SCN5A SERPINB2 SERPINE1 SERTAD1 SFRP1 SGCA SGIP1 SHH SI SIL1 SLC22A2 SLC26A7 SLC30A4 SLC35E4 SLC6A11 SLC6A12 SLC6A13 SLCO2A1 SLIT3 SMARCA2 SMIM1 SMIM10L2B SMOC2 SOCS3 SORCS1 SORCS3 SOX8 SP6 SPACA6 SPOCK1 SPP1 SRPK3 SSUH2 ST3GAL5 ST6GALNAC1 STAR STAT3 STAT5A STK32A STMN4 STRA6 SVIL SYNJ2 SYNPO SYNPO2 SYT11 SYT4 SYTL2 TAGLN TAL1 TANC1 TAT TBX18 TCAP TCEAL7 TCF21 TENM3 TESC TFAP2B TGFB1I1 TGFB2 TINAGL1 TIPE3 TMEM178A TMEM200B TMEM86A TNC TNFRSF12A TNFSF9 TNS1 TOX2 TP53TG5 TP73 TPPP TRIB1 TRIM63 TRNP1 TRPM5 TSC22D3 TUBA1A TXLNB UBR4 UBXN10 UGT2A3 UGT3A1 URAD VAX2 VCAM1 VIM WDR72 WNT6 WNT7A WT1 XAF1 XIRP1 ZCCHC24 ZFP36 ZFP36L1 ZFP36L2 ZFPM2 ZNF641 ZNF703 ZNF860

Column: 44318_2025_409_MOESM3_ESM.xlsx-regulonTargets-JUNB
Genes (232): ABAT ABCG1 ACOT11 ADAMTS15 ADCYAP1 ADGRB2 ADGRF5 ADORA2A AEBP1 AHNAK2 ASIC1 ATF3 B3GAT2 BCL6B BHMT BTG2 C1QTNF3 C1QTNF7 CACNA1G CACNG5 CARTPT CASP4 CCDC149 CD40 CD44 CD47 CD55 CD68 CD69 CD9 CDH18 CDH19 CEBPD CFP CHGB CHI3L1 CHST2 CHST8 CLDN5 CLEC1A CLMN COL15A1 COL4A2 COL8A1 CPNE2 CPNE5 CPXM2 CREB3L1 CRH CRISPLD2 CRTAC1 CSGALNACT1 CSPG4 CSPG5 CXCL1 CXCL16 CYP1A1 CYP2W1 DCHS1 DCHS2 DCN DGKH DLL4 DPP4 DSCAML1 DUSP1 EGFL6 EGFLAM EGR1 EGR2 EGR3 EGR4 ELF3 ERG F3 FAM163A FAP FBLN5 FGD3 FGF5 FLT4 FOS FOSB FOXD2 FRRS1L GADD45B GAS1 GFI1 GFY GJA5 GJB6 GPR153 GRIA1 HAS1 HEYL HGF HHATL HOXC10 HPSE HS3ST6 HS6ST2 HSPG2 HTR2B HTRA3 IER2 IFIT3 IL17D IL33 INPP1 IRF2BPL ITPKC JUN JUNB KBTBD13 KCNN2 KLF2 KLF4 KLHDC8A KRABD3 LAMC2 LCP2 LIMCH1 LOXL4 LRRC17 LRRC4C LTC4S LY96 MAFB MAFF MAN1A1 MAP3K8 MATN2 MCAM MCL1 MCOLN2 MCTP2 MLN MMP9 MOB3C MPL MS4A15 MT1E MTSS1 MVP MYBPH NABP1 NDRG1 NFKBIZ NGFR NOVA2 NR4A1 NR4A3 NRG3 OR51E2 OTOL1 PADI2 PAPPA2 PAPSS2 PARM1 PDGFB PDPN PHACTR1 PHYHIP PIEZO2 PLA1A PLA2G5 PLAGL1 PLEK2 PPARG PPFIA2 PPP1R15A PPP2R2B PRDM16 PRND PRR9 PTGES PTHLH PTPRT PTX3 RAB11FIP1 RAPGEF3 RAPGEF5 RASD2 RASL11A REN SCIN SCN5A SDCBP2 SEMA5B SEMA7A SERPINE1 SH2D3C SHANK3 SLC16A7 SLC35E4 SLC5A7 SMIM10L2B SNAP91 SOCS3 SORCS2 SOSTDC1 SOX18 SPON2 SPX SST STXBP6 SUCNR1 SYNGR1 SYT2 TAMALIN TBC1D8 TEX35 THEM6 TIMP3 TIRAP TMEM184A TNFRSF8 TRIM66 TSPAN11 TSPAN32 TYMP UNC80 URAD VGLL3 VPS37C VTCN1 VWA1 WHRN ZBTB47 ZBTB7C ZFP36 ZFP36L1

Column: 44318_2025_409_MOESM3_ESM.xlsx-regulonTargets-KLF10
Genes (106): ADPRHL1 AQP6 ARHGAP27 ARHGEF19 ATG9B ATP1A3 BTG2 C1QTNF6 CAV1 CCDC40 CDHR3 CFAP69 CILP2 CLDN19 CLK4 COX6B2 CRLF1 CWC25 CYP24A1 DDIT4 DES DIRAS1 DLX4 EPGN EVA1B FAM228B FNTB FSD1L GDF10 GJA5 GJB7 GPATCH3 GPR20 GPR37 GRAMD1B IFT38 KCNC3 KIF17 KIF3B KLF10 KRABD4 L3MBTL1 LOXL4 LRRC49 LTBP4 MAOA MAP2 MYBPC3 NETO1 NHS NLRX1 NOVA1 PCDHGA1 PCSK2 PEPD PEX16 PLXNC1 PPFIBP2 PPP1R21 PRKAR1B PRKCE PRKCH PRR35 PRR5 RAB26 RAB30 RAB3D RARG RASGEF1A RIMS4 RNF220 SCN4B SETBP1 SGIP1 SLC25A53 SLC37A1 SLC43A1 SPINK5 SPON2 SSH3 STC2 STK17B STK32A STK32C SUCNR1 TAGLN2 TAL1 TARS3 TMEM102 TMEM119 TMEM92 TSPAN33 TTC39A TTLL7 TUB TXNIP UNC13A VGF VWA1 VWA5B1 WHRN WNT6 WSB1 ZCCHC18 ZNF280D ZNF292

Column: 44318_2025_409_MOESM3_ESM.xlsx-regulonTargets-KLF11
Genes (27): AHNAK2 BRSK2 C7 CBFA2T3 CCL5 CYP26B1 DSG4 GPR17 GRM8 HOXC9 KCNJ10 KCNK13 KLF11 LIPH MACROD2 MNX1 NKX2-2 NR1I3 OCA2 POU2F2 RASGRP2 SHH SSTR2 TBXAS1 TMEM171 UBA7 ZCWPW1

Column: 44318_2025_409_MOESM3_ESM.xlsx-regulonTargets-KLF12
Genes (21): ANGPTL7 ARAP2 BRINP2 COL11A2 CPLX1 CRYBA2 CS FCER1A FGF6 GGN HOXB6 IFIT2 KLF12 LMO3 NLGN1 SLC45A3 SLIT2 TGFB2 TMEM31 TRPM3 VLDLR

Column: 44318_2025_409_MOESM3_ESM.xlsx-regulonTargets-KLF13
Genes (21): ARRB1 B3GNT7 CABLES2 CACNA1C FAM78A KLF13 NBEAL1 NDRG4 NGFR PADI2 PC PILRB PRDM8 PTPRH QSOX2 RRM2B SATB2 SLC38A3 STEAP3 SYT1 SYT7

Column: 44318_2025_409_MOESM3_ESM.xlsx-regulonTargets-KLF15
Genes (35): ACIN1 ADA ASB2 ASIC4 C11orf65 CDIP1 CRYBG3 CYB561 DMBT1 DRAXIN DUSP16 ELF4 EVI5L GAB2 GPRIN1 GRHL3 IL11 KCNF1 KLF15 KLHL14 LMX1B NFKB2 PEX10 PLPP4 PLPP7 PMM1 PRDM8 SACK1F THSD4 TMCO4 TRAF6 VILL WNK2 WNT6 YTHDF1

Column: 44318_2025_409_MOESM3_ESM.xlsx-regulonTargets-KLF16
Genes (34): ADGRL3 ANKRD13B ATXN7L2 CLDN11 CLMB CSRNP1 DPH1 ETV2 FST GALNT5 GFI1 GLCE GPA33 GPRIN1 GRIN2D HCN2 HSPA1B IGFBP1 IRF1 KLF13 KLF16 KLF6 PHLDA2 PIPOX PNPLA5 PROM2 RIMS4 SAMD11 SELE SIT1 SLC1A2 TLX2 TMC8 VWA5B2

Column: 44318_2025_409_MOESM3_ESM.xlsx-regulonTargets-KLF2
Genes (169): ACKR5 ACVRL1 ADAM15 ADCY4 ADGRF5 ADORA2A ADRB3 APLN ARAP3 ARHGAP27 ARHGDIB ARHGEF15 BCL6B BGN BIK CAMKK1 CBFA2T3 CCL21 CCM2L CD34 CD40 CD93 CDH5 CFLAR CFP CLDN5 CNTNAP5 COL25A1 CREB5 CYRIA DCHS1 DLL4 DOCK6 DYSF EBF1 ECSCR EFNA1 EGFL7 ELF4 ELK3 EMP1 ENG EPHB4 ERG ESAM ESRRG FAM178B FAR2 FCGR2B FGD5 FLI1 FLT1 FLT4 FMNL3 GDPD5 GJA5 GNG11 HCLS1 HEG1 HIVEP2 HOPX HSPG2 ICAM1 IER2 IGFBP4 IL16 IL1R1 IL33 INPP1 IRF2 JAG2 JAK1 JAK3 KDR KLF3 KLHL3 LAPTM5 LIMCH1 LMO2 LPAR6 LST1 MAP3K11 MAP3K14 MAP3K5 MARCHF4 MECOM MEF2C MEF2D MFNG MMRN1 MRC1 MTSS1 N4BP3 NCKAP5 NFATC1 NINJ2 NLGN1 NOS3 NOSTRIN NOVA2 NR4A1 NRROS OIT3 PCDH12 PDE4B PDGFB PEAR1 PLAGL1 PLCB2 PLCB4 PLEKHG1 PLXDC2 PLXND1 PPP1R16B PRDM16 PRR29 PRR5L PTPRB PTPRE RAB27B RAMP2 RAPGEF3 RASGRP3 RASIP1 RASSF2 RCSD1 RFTN2 RGS3 RHOJ ROBO4 S100A16 SAMSN1 SDCBP2 SGIP1 SGK1 SH2D3C SH3BP2 SH3TC1 SHANK3 SHE SIPA1 SLC19A3 SLC9A9 SNCAIP SNCG SORBS1 SOX7 SP6 SPNS2 STAB1 STARD13 STARD8 STAT5A TAL1 TBXA2R TESC TFPI2 THSD1 TIE1 TLR4 TM4SF1 TMBIM1 TMCC3 TMEM204 TNR TNXB TOR4A TSC22D3 TSPAN18

Column: 44318_2025_409_MOESM3_ESM.xlsx-regulonTargets-KLF5
Genes (85): ABT1 ACKR3 ADAMTS20 ANKRD13B APOBEC3D ARID4A ARMC2 ATAD3B ATF1 ATP10D BAIAP2 BLVRB BTAF1 CAPN15 CCL2 CEBPB CEP170B CLUH CNTN5 CTF1 DKK1 DUSP9 EIF4E3 ESYT3 FEZ1 FGFR4 FKRP FMOD GAB2 GATA2 GRWD1 IKZF2 KAZN KDM8 KITLG KLF1 KLF5 LINGO2 LIPG LRRC3B LRRN1 MAP3K12 MCM9 MCOLN1 MESP1 MESP2 N4BP3 NEU3 NKAIN1 NKD1 NKRF NPW NPY1R NSG1 OAF OLFM1 PAK1IP1 PMEPA1 PPFIA3 RAB9A RALGDS RARA RGN RHPN2 SDSL SEC14L2 SHISA6 SLC31A2 SLC38A5 SLC4A4 SMAD7 SNRPD1 SOCS1 STMN2 SYTL3 TBC1D4 TBX2 TCEAL1 TPCN2 TSPAN5 URB1 ZC3H12C ZIC5 ZNF232 ZNF296

Column: 44318_2025_409_MOESM3_ESM.xlsx-regulonTargets-KLF6
Genes (221): ABHD4 ACKR3 ACTN1 ACVRL1 AJAP1 ALS2CL AMOTL2 ANKRD50 ANO1 ANXA1 ANXA2 ANXA3 APOC1 AQP4 ARG2 ARL14 ATF3 ATRNL1 AXIN2 BAMBI BASP1 BCAR3 BDKRB1 BIN3 BMP1 C11orf87 C1orf94 C2CD2L CALHM2 CC2D1B CD63 CDC42EP1 CDC42EP2 CDC42EP4 CDH11 CDKN1A CEBPB CELSR2 CHRNA9 CITED2 CLCF1 CLDN4 CLEC11A CLSTN2 CREB5 CRIM1 CSRNP1 CTIF CTSD CYGB DCLK3 DMRT2 DMTN DUSP1 DUSP3 DUSP8 EGFLAM EGR1 ELF1 EMP3 ETV3 F3 FAM131C FAM149A FAM209B FBXO8 FGD3 FGF19 FHL1 FILIP1L FJX1 FLNB FNIP1 FOS FOSB FOSL1 FZD9 GALNT9 GATA2 GEM GLIS3 HAND1 HAPLN1 HBEGF HID1 HOXB6 HUNK IER2 IER5 IL11 IL17B IL23A INHBA INSIG1 IRF4 ITPR1 JOSD1 JUN JUNB JUND KCNC4 KLF13 KLF6 LASP1 LDLR LGALS9 LIMA1 LMCD1 LMNA LPIN1 LRRC32 MAFF MAP6 MAPRE2 MAST4 MBNL3 MCTP1 ME1 MEOX2 MGAT1 MICAL1 MLXIPL MMP14 MOSPD1 MUC1 MYADM MYBPH MYH9 NACC2 NAV2 NDRG1 NKD1 NOS1 NOVA2 NR4A1 NR4A3 NUAK2 NUDT18 OAF OTUD1 PAX6 PCBP4 PDGFB PDGFRB PDLIM2 PDLIM3 PGRMC2 PHF24 PHLDB2 PLCB4 PLD2 PLEC PLEKHG1 PPP1R12C PPP1R15A PPP1R16B PPP2R2B PRR5 PRX PSAPL1 RASSF8 RCAN1 RGS3 RHOB RHOC RND1 ROBO4 RRBP1 SATB2 SCARA5 SCG2 SDC4 SELPLG SEMA3G SEMA4C SERPINE1 SERTAD1 SESN2 SEZ6L2 SH2D3C SHC4 SLC25A25 SLC35G2 SLC38A2 SMOX SOCS3 SORBS3 SOX9 SPATS2L SPHK1 SPRY2 SQSTM1 SSUH2 STMN4 SYNE3 SYNGR3 SYNJ2 TAC1 TAGLN2 TCIRG1 TFE3 TIAM2 TINAGL1 TM4SF18 TMBIM1 TMEM151B TMPRSS2 TMSB4X TNFRSF12A TNFRSF1A TRPV2 UCN2 VAT1 VGF WBP1L WFS1 WSCD2 ZBTB38 ZFP36 ZFP36L1 ZNF469

Column: 44318_2025_409_MOESM3_ESM.xlsx-regulonTargets-KLF8
Genes (10): CDON DAAM2 DLX3 GARIN5B GSC KLF8 NPW SMURF1 STXBP5L WFS1

Column: 44318_2025_409_MOESM3_ESM.xlsx-regulonTargets-KLF9
Genes (47): ARPC1B BCL2 BHLHE41 COL25A1 COMMD3 CXCL12 DDIT3 DLX1 EFNA3 ERAP1 FBXL20 GLIS3 H3-5 HOXC6 HPCAL1 IGIP IL17D KLF13 KLF9 LGALS1 LOXL3 LRRC4B LTBP2 MADCAM1 MEDAG MFNG NID1 NMI NR2F2 PEAR1 PHLDA3 PRR7 PSD RAB33A ROBO4 RTN4 SDC1 SLC25A45 STX1B SUSD6 TFAP2A TIMP2 TMEM59 TNFSF12 YPEL3 ZFHX4 ZNF706

Column: 44318_2025_409_MOESM3_ESM.xlsx-regulonTargets-LEF1
Genes (111): ACP3 ACSL6 ADGRA2 AFAP1L2 AFF3 ALPK2 ANK3 ARL4C ARMC12 ATP1A2 C1orf21 CALB2 CAMK2G CCBE1 CD24 CDC42EP3 CDON CGNL1 CLCN5 COL25A1 CSRP1 CTIF CTSV DACH2 EEPD1 EMP2 ENOX1 FARP1 FAT4 FGFR2 FGFR3 FOSL2 FOXF2 GLI3 GNG2 GPR155 GREB1L HECTD2 HOXB2 HOXB3 HOXB4 ICA1 IGDCC3 IKZF1 IRF1 IRS1 ITM2C KCNH1 KDM6B LEF1 LYPD6 MAFB MEGF10 MID1 MMP2 MPPED2 NDNF NPY1R NRP1 NXPH2 OPCML OSBPL5 PABPC5 PAQR8 PBLD PBX3 PCDH17 PCDH18 PCDHGC3 PCED1B PDGFRA PIEZO1 PLEKHG5 PRRX1 PRTG PTCH1 PTH1R RBPMS RGS2 RGS5 RNF43 RSPO4 SATB2 SAXO6 SCUBE2 SCYL3 SEMA3C SESN3 SETBP1 SKAP1 SLC1A3 SLC22A23 SLC7A8 SLC8A3 SMARCA2 SP9 SPSB4 ST3GAL6 TANC1 TBL1X TENM4 TMEM185A TNC TP53INP1 UNC5C VIM VWA5A WLS ZFHX2 ZFP36L1 ZNF362

Column: 44318_2025_409_MOESM3_ESM.xlsx-regulonTargets-LHX1
Genes (299): AATF ABLIM3 ACSS3 ADGRB1 ADORA2A ADRA2A ADRA2C AFF1 AGPAT2 ANKS1B ANP32B AP1S2 APOL3 ARHGAP31 ARHGEF16 ARK2C ARRB1 ASPHD2 ATP6V1B2 AZIN1 B3GNT2 B3GNT7 BACE2 BCAR3 BCL11B BDH1 BFAR BLOC1S6 BMP2 C1GALT1 C1orf94 CABLES1 CACNA1B CACNA2D3 CALCR CAMKK2 CARD11 CBARP CD1D CDCA7L CDH20 CDH4 CDK2AP1 CDK2AP2 CEP170B CER1 CHGA CHL1 CHST1 CHST11 CLUH CMKLR1 CNGA3 CNKSR3 CNTNAP2 COCH COL27A1 COL5A2 CORO2B CRMP1 CSK CSMD2 CSNK2A2 CXXC5 CYP26A1 CYSTM1 DAAM1 DACT2 DDX21 DGKB DKC1 DKK1 DNAJB5 DNMT3B DUSP4 DUSP5 EIF2S3 ELFN1 ELK3 ELL2 EMX1 ENC1 EOMES EPHA2 EPHA4 ERBB4 ETS1 ETV4 ETV5 FAM167A FAM219A FAM222A FAM89A FBLIM1 FBXO34 FERMT2 FGF8 FHOD1 FOXO1 FST FZD7 FZD8 GAB2 GABRB3 GABRQ GAS2L1 GATA6 GJA1 GNAO1 GNAZ GNG4 GOSR2 GPM6B GPR3 GPRIN1 GRB10 GRP GSC GSE1 HAS2 HDGF HHEX HMGA1 HMOX2 HOMER2 HS3ST1 HSD11B2 IER3 IGF1R IL17RD INF2 IRS2 IRX3 ISOC2 ITGA5 JAZF1 KAZN KCNG1 KCNH5 KCNJ5 KCNQ2 KCNQ3 KCTD1 KIF21B KIFC3 KLF16 L1CAM LAPTM4B LDB2 LDLRAD4 LEFTY2 LGALS12 LGR5 LHX1 LIFR LIPG LMO1 LRIG3 LRRC15 LZTS1 MAMLD1 MAST1 MBP MCAM MDGA1 MFAP4 MID1IP1 MID2 MIXL1 MLPH MLXIP MPP2 MYB MYC NETO1 NETO2 NFIB NFKBIA NME2 NODAL NRP2 NT5DC3 NTMT1 NTN1 NTN4 NTNG2 NUCLEOLIN NXPH4 NYAP1 OAZ1 OLFM1 OSBPL3 OSBPL6 OSMR OTX2 PA2G4 PALD1 PCGF1 PDE2A PIK3R1 PIK3R5 PKM PLEKHA6 PLK3 PLXNA2 PMEPA1 PNP PRKCD PRMT1 PROSER2 PRR16 PTPN14 PTPRM RAB3B RADIL RASGEF1A RELL1 RGMB RHBDF2 RHOBTB3 RHOF RIMS3 RIPK4 ROR2 RPH3A RRBP1 RWDD1 SACM1L SALL3 SCARB1 SDC1 SEMA3F SEMA5A SERPINE2 SET SH2B3 SHMT2 SIX2 SLC19A1 SLC22A15 SLC25A32 SLC35F3 SLC43A3 SLC46A3 SLC6A1 SLC6A15 SLC7A1 SLC9A5 SMG6 SOCS1 SP5 SPARCL1 SPRED2 SPRY4 SRM ST3GAL4 ST8SIA1 STAC2 STEAP3 SULF2 SYNDIG1 TAOK3 TBL1XR1 TEX19 TFRC TLE2 TMEFF2 TMEM150C TMEM158 TMEM243 TMEM255A TMIE TMOD1 TRIP10 TSKU TSPO TTC39B TTYH3 UBL3 UBTF VANGL1 VANGL2 WBP2 WDR43 WDR5 WNT3 YARS1 ZAP70 ZBTB18 ZBTB21 ZBTB7C ZBTB8A ZC3HAV1 ZIC2 ZIC3 ZIC5 ZNF521 ZNF710 ZSWIM5

Column: 44318_2025_409_MOESM3_ESM.xlsx-regulonTargets-LHX2
Genes (56): BMP5 C11orf87 CACNG7 CCND2 CD244 CLIP4 CNTN5 CSRP2 CXCL14 DENND1A DPYSL5 DSC3 ELAVL2 FBXO32 FGFR2 FZD1 GAP43 GPR155 GPR37 GRID1 HOPX LEF1 LHX2 LHX8 LRRC32 LUM LYPD1 MAB21L2 MOXD1 MYRF NCCRP1 NFIA NHLH2 NPY5R NR2F1 NWD2 NXPH1 PAPPA PDE3A QRFPR RAB30 RAX RELN RFX8 RGS4 RSPO1 SEC14L6 SERPINB2 SIX3 SLC25A48 THSD7A TMEM117 TMEM119 TMEM86A TNC WIPF1

Column: 44318_2025_409_MOESM3_ESM.xlsx-regulonTargets-LHX5
Genes (24): ADAMTS16 CAMK1D CXCL14 DLX5 FEZF1 FJX1 LEFTY2 LHX5 LMO1 LRRN3 MAP2 PLD5 PRUNE2 SLIT1 SLITRK6 SYT6 THBS4 TMEM87B TOX3 TPBG ZDBF2 ZFHX4 ZIC5 ZNF407

Column: 44318_2025_409_MOESM3_ESM.xlsx-regulonTargets-LHX6
Genes (43): ACVRL1 ADAM15 ADCY4 ADORA2B ARHGDIB C2orf42 CLDN5 DCLK2 FAM107B FLT4 HBEGF HCN2 HOXA5 HSPA12B ICAM1 KCNC4 KIF19 KLF4 KLK6 LHX6 MFNG NGFR NKAIN3 NR2F2 PCDH12 PCDH17 PDE2A PKD1L1 RAPGEF3 RBP5 RNF144A SEMA5B SH2D3C SIPA1 SKOR1 SLIT1 STAT5A TGFBR2 TGFBR3 THEM6 TIE1 TNS1 UBASH3B

Column: 44318_2025_409_MOESM3_ESM.xlsx-regulonTargets-LHX8
Genes (18): ANO1 CDH10 CTNND2 DACH2 DCLK3 FGF3 FOSL2 GATA2 LHX8 MDGA1 MMP28 NOL4 ODAM P2RY6 RGS1 RGS13 SMARCA2 ZNF474

Column: 44318_2025_409_MOESM3_ESM.xlsx-regulonTargets-LHX9
Genes (26): ADAMTS3 ADGRF4 BHMT COL24A1 EPHA3 FILIP1L FREM3 GALNT16 GRIK3 HS6ST2 LHX9 OTUD1 PCDHGA11 PPP2R2B RERG SDR9C7 SEMA3C SEMA6C SLC2A10 SLCO1C1 SYT9 TBR1 TMCC3 TSPAN7 ZBED5 ZBTB34

Column: 44318_2025_409_MOESM3_ESM.xlsx-regulonTargets-LMX1B
Genes (64): ADRA2A AMBN APBB2 ASB5 ATP8B1 B3GAT2 C2CD4A CACNA2D3 CALB1 CALCR CASQ2 CCDC81 CRH DACT2 DKK1 DKK4 DLGAP2 DMTN DUSP4 ERBB4 FBXO34 FGF17 FLRT3 FOXL1 FOXO1 GDNF GPR176 HOXC4 HOXC5 HS3ST2 KCNK1 LAMA2 LMX1B LRIG1 MARCHF11 MKX NFASC NTN1 NXPH4 OSMR OXTR PDZRN4 PEX5L PIK3AP1 PIK3R5 POLB POU4F1 PPP1R1B RFESD RFPL2 RFPL3 RGS7BP RHBDL3 RHOH RIMS2 RNF182 ST8SIA4 TFAP2C TOX2 UNCX ZDHHC1 ZDHHC2 ZFP3 ZIC2

Column: 44318_2025_409_MOESM3_ESM.xlsx-regulonTargets-MAF
Genes (42): ALX3 AP4S1 APELA ARHGDIB BCAM CA8 COLEC10 CREB5 DRP2 EHD3 FRK FZD5 GRHL2 GRIP2 IRS2 KRABD3 LDAF1 LIMCH1 LRRN2 MAF MME NEDD9 NKX2-3 NR0B1 OTOGL PAX1 PDZD2 PSD4 RASGRP3 SAMD12 SCN7A SERPINI1 SGMS1 SPRED3 SPTLC3 STXBP6 TIMP3 TNFRSF19 TP53INP1 VGLL2 WWC1 ZBTB16

Column: 44318_2025_409_MOESM3_ESM.xlsx-regulonTargets-MAFA
Genes (46): ABR ABTB3 ADCY5 AHNAK2 BIRC7 BRSK2 C1QTNF1 CDH22 CILP COLQ CSPG4 CYP26B1 DRD2 DTX1 DUSP19 FGFR3 GALNT9 GCK GFRA2 KRT9 LCNL1 LSP1 MAFA MAFB MAL MMP17 MN1 MPP3 MRGPRF NGEF NKAIN4 PDE4A PIEZO1 PLD4 PPP1R1B PTGDS PTH1R RAPGEFL1 RFPL2 RTN4R SORCS2 SPHK1 TP73 TSPEAR VSTM2B ZNF423

Column: 44318_2025_409_MOESM3_ESM.xlsx-regulonTargets-MAFB
Genes (95): ABR ACAN ACKR5 ACSS1 ADCY5 APOL2 ARMC12 ARVCF ATP1A2 BIN1 BRINP1 CACNA2D2 CAMK2G CD4 CD82 CDH22 CDH23 CDON COL16A1 COLQ CPAMD8 CRTAC1 CSPG4 CYRIA DCLK3 DERL3 DOC2B DRD2 DSCAML1 DTX1 EPHB6 ERMAP GALNT9 GCK GFRA2 GRID1 GRIK3 HOXC10 HOXC9 HTRA3 IGDCC3 IP6K3 IRF1 ISG15 ISLR KCNE3 KRT16 KRT17 KRT9 LHCGR LINGO1 LOXL1 LOXL4 LRFN2 LRRC32 LSP1 MAFA MRGPRF MXRA8 NGEF NPTXR OPCML PACSIN1 PIEZO1 PLD4 PLEKHG5 PPP1R1B PPP2R2C PTGDS PTH1R PTHLH PVALB SASH3 SCUBE2 SDC3 SEMA3F SEMA7A SFRP5 SLC8A3 SMPD3 SNED1 STAB1 STON2 SYT2 SYTL1 TMPRSS4 TNC TNFRSF1B TSPEAR TTC39A TTYH2 VASN VSTM2B WDR86 ZNF853

Column: 44318_2025_409_MOESM3_ESM.xlsx-regulonTargets-MAFF
Genes (73): AANAT ACKR3 ANO2 ARG2 ARX ATF3 BATF3 C12orf60 CLDN4 COL8A2 CXCL1 CXCL16 CYBRD1 CYRIA DES DLL1 DUSP1 FILIP1L FJX1 FOXO6 FUCA1 GJA5 GLIPR1 GPR158 HBEGF IL11 IL33 JUN JUNB KATNAL2 KCNE4 KCNN1 KLF6 KLHL3 KRABD4 KREMEN1 LEFTY1 LMCD1 MAB21L1 MAFF MCAM MGAT4C MGP MLC1 MXD1 MYOG NFKBIZ NPAS4 OTOL1 OTUD1 PAPPA PDLIM3 PLCB4 POU3F1 PPARG PRR29 PTPRT RCAN1 SCN5A SERPINA3 SERPINE1 SERTAD1 SLC24A3 SLC8B1 SLK SPATA31F3 ST6GALNAC1 TMEM117 TNFRSF12A TPBGL ZFP36 ZFP36L1 ZNF420

Column: 44318_2025_409_MOESM3_ESM.xlsx-regulonTargets-MAFG
Genes (17): ADM AJAP1 BCL3 C8orf48 CHAC1 FAM20A FGF12 INSM1 KCNS3 MAFG MARCHF10 OSGIN1 PAK3 SRXN1 TMEM132D UNCX ZBTB7C

Column: 44318_2025_409_MOESM3_ESM.xlsx-regulonTargets-MAFK
Genes (51): ACE2 ACTA1 ADGRG5 AKAP6 AKR1C2 AQP1 ATOSB B4GALNT1 CDC50B CHGA CSRP3 CTNND2 CTSH DDX60 DENND1C DERL3 DHRS9 DRGX ESYT3 EVA1A FAAH FGFBP1 FILIP1L GOLT1A GP2 IFI44 ISG15 KYNU MAFK MECOM NPPB NXPH2 P2RX6 PDLIM3 POU3F2 PPM1E PTPRN RAB36 RFX8 SLC1A3 SLC34A2 SMOC2 SNCG SQSTM1 SST STX11 SYBU TAGLN TBR1 TPH1 WDR31

Column: 44318_2025_409_MOESM3_ESM.xlsx-regulonTargets-MAX
Genes (22): ACSS1 ADGRG5 ATP2A3 CCR6 CELF3 COLEC10 CREB5 DGKA GPRASP1 HIVEP3 LEAP2 LPAR6 MAX NEUROG2 PCP4 PRL SLC12A5 SLC7A10 SLC9A9 SPIB TAS2R38 TMEM179

Column: 44318_2025_409_MOESM3_ESM.xlsx-regulonTargets-MAZ
Genes (13): C1QTNF4 CACNB1 CAMK1D CES1 EXOC6 IRF6 MAZ TLCD2 TMEM74 TRPM3 VPS37C XRRA1 ZNF226
